Paper: PMC5732299
Gene lists read by software from the paper's tables and supplementary files (Rummagene). Names were converted to human gene symbols, whatever the organism studied; row order is not kept.

Column: 41536_2017_37_MOESM1_ESM.docx-0-Gene_1
Caption: then reverse-transcribed. qPCR reactions were conducted with 20ng of template using custom primers (Table **S1**)  Table S1
Genes (20): ACTA2, ACTB, CCL7, COL2A1, DLL1, DLL3, DLL4, GAPDH, HES1, IBSP, JAG1, JAG2, LFNG, MFNG, NOTCH1, NOTCH2, NOTCH3, NOTCH4, RFNG, RUNX2
